Gene lists read by software from the paper's tables and supplementary files (Rummagene). Names were converted to human gene symbols, whatever the organism studied; row order is not kept.

Genes (1267): PTTG1 CGREF1 CCN2 CLIP3 GSTZ1 SNRPA COX4I1 ZNHIT3 SCPEP1 COL16A1 HSPB8 SPRY4 CCT5 CMC4 EIF3G FN1 SELE PRSS35 CCN1 VIM ACTA2 IRAG2 PROCA1 CSRP2 CP BHLHE22 TAFA2 SH3RF1 MAN1A1 HINT1 NECAB2 PTPRG VPS36 IDH2 CSPG5 LSM6 NELL1 ITPR3 ASPA NCAM2 SLC17A7 DIDO1 TSPAN7 IGF2BP2 BASP1 ZFHX3 USP28 CAPNS2 ANXA1 C1QC ALPL AK2 LMO7 H1-0 CLIC4 GNG7 RBM8A CHN1 ATF3 PPFIA4 MDK MYH11 ARRDC2 CRIP2 TMEM145 SOX6 DCXR SLC6A9 PARK7 MDGA2 APEX1 FGF14 HCK HSPA8 SCG3 PPP1CB JAM2 EIF4EBP3 GAP43 ZFAND2A GNG2 SLAMF6 NAPG AMDHD1 MOB4 PEBP1 RAB11A ADGRB1 RAN EPB41L2 SLC8A1 GRAP COL1A2 FAU ATP2A3 CENPF GLDC MAD2L1 KRT5 SARNP NDUFA2 SERPINE2 CMTM6 POLR2G SALL3 SLC16A2 FAM181B EEF2 HPCAL1 CENPK CPNE2 C5AR1 PPP1R15B TNF CEBPA AAMDC DDIT4 NOVA1 RBP4 AIF1 CD68 NPY CH25H GRIA2 FAM131C CNIH2 RABGGTB PIR MEX3D DUSP5 NOTCH3 CNKSR2 PTPRZ1 HCFC1 CTSS ALAD UBE2C TOB1 VDAC2 VCP OGT CRYL1 LEPROT APLP2 NAB1 FOSB CCNA2 NME5 MCAM CACNB1 PVALB ZFP36L2 ARHGEF10L SIK1 MGRN1 MMD2 CTSL TMEM233 NAV1 CKAP2 NAA10 NEUROG1 SV2A NMRK2 BAZ2B TP53I11 PRDX1 PIK3R1 NDST3 ITGAV CANX SNRPB FLT4 TWSG1 FLVCR2 ALDH7A1 FLI1 TFPI2 DYNLL1 KCNN3 CISH ARHGDIG SFT2D1 GMFG RBM43 UBE2S APOA1 ZBTB4 RIMS3 PCLO BHLHE23 SAT1 AHCY PKNOX2 ITGA7 CLCN3 PTPRN2 CCT3 SRSF3 PPP1R1C PRR18 METRN PLPP2 SLC25A53 PBLD DSTN HEY1 CADM4 LPL SERPINH1 TMEM106A DMTN CCDC86 CNDP2 CALY OLFML2A SRRM3 ITGA1 FABP3 ADCK1 PALD1 SSR4 SRSF7 SMIM18 GRM3 PLCXD3 GNG10 CTSK TBR1 ACKR3 TET3 SPEN ATP5F1E SEC61G SRRM2 S1PR1 DNPH1 PBXIP1 MKNK2 MSI1 CTSZ NUSAP1 IGLON5 ATRX FABP7 SRSF11 MYO1B SF3B5 PSMB3 TMEM35A FSTL3 IGF2 ZNF367 BTG1 MDH2 VANGL2 RAMP2 KDR TBL2 STX1B SMDT1 TRAPPC1 CMKLR1 SLC38A4 SP9 HEXB PACSIN2 SUMO2 NACA ITGB4 MRTO4 GADD45B PLK3 ITGAL SLC25A6 WASF1 CCNG1 PSMB4 SLC22A5 HSPA1A ATAD2 HMGN3 SCP2 WLS CASTOR2 KCTD4 GCHFR ASPNAT NSG2 PCP4 HSP90AB1 TMED7 RBMS3 SYNPR FEN1 IGF1 GLOD5 PTPN18 LHFPL6 SNX2 TUBA1A FAM107B CBX3 MPPED1 SEMA5B PECR CD200R1 PLPPR4 RNF208 PTPRD MAP2K1 CSF1R PCDH19 NUF2 PLIN2 DGKI SLC7A2 ITM2A ALDH4A1 PPP1R14D RAB10 LRRTM2 SNX3 DLX1 KNG1 AP2B1 PTPN6 BLVRB ATP6V1G1 TM4SF18 CDK4 TMEM59L RCC2 EIF3B CPNE7 ITM2B PLN CDON SCARB2 LSM7 ATP5MF ACVRL1 AEBP1 PCSK2 DNAJB2 PCDH11X TPT1 FRMD7 SMARCD1 PDE4D TOX AP1B1 NENF VMP1 ALDOB NT5C3A HP1BP3 NPTXR AUH SUMO4 LIPG KCNB2 ATP2C1 POLR2F CKAP2L TOX2 ST8SIA5 PPIB ADCYAP1 ZSWIM5 RSL24D1 SLC20A2 IGSF9B DBN1 NOP56 GLRA2 CFD P2RY1 CEBPB NCK1 MLC1 MARCKSL1 ID4 TSPAN4 PODXL TMEM86A CKS1B TPX2 ATP6V1F FAXDC2 FGFBP3 SORBS2 SLIRP UCKL1 VDAC1 RALA SLC16A9 ANGPTL7 RHOA CORO1A TBKBP1 FAM43A ZIC3 HEG1 MAL2 ATP5PF CNP DBI GAS7 COX4I2 GJA5 CFL1 MEIS2 VSTM2L SNAP91 SLC43A1 PLXND1 NUMA1 RBX1 TRMT9B JUN PLPP3 MARCO DIO3 ASPM STEAP4 EIF3D RAB6B POLR1E ATP6V0B ZFPM2 BLOC1S5 S100B EPPK1 DUSP1 PBK SPTBN2 LRRC32 CTHRC1 ATP2B4 MPP1 LAMA2 DLX2 ENO2 FIBCD1 TOP2A NRN1 MFNG RBFOX3 LMO2 RAB11FIP1 ST3GAL4 SLITRK5 NFIB GLB1L ADGRD2 EMX2 ADGRB3 DTNBP1 MKI67 ELOVL6 ATP5F1B LAMP5 HGD GABBR2 TOP1 GNPDA2 IQGAP1 PPP1R14B CHAF1A QPCT ATP6AP2 LRRC15 CBR1 PRDX6 CHCHD2 DEK TRIB2 LFNG ATP6V0E1 CBLN1 ITGB5 IGFBP2 FIBIN EMB TMEM179B CELF6 TXNDC2 CADM3 DYNLRB1 ZNF219 HMGB1 EPHA3 ZCCHC24 INA CHCHD1 PNO1 DDX21 NTRK2 EIF3K HPCAL4 MYOZ3 UBE2QL1 VDAC3 CLTA LSR PHOSPHO1 ZIC2 RNF122 VEGFA TRHDE ALOX5 NAB2 PPT1 TTYH2 AHSG GRIK3 RBM47 CTH UBA52 PTPRC PTPRK COXFA4 SIX1 GPR139 TFAM GAMT GAS6 ADD3 PAICS ISLR2 USP10 DAB2 MGAT1 ELAVL4 EIF1B SLC1A4 PLXNB2 COMMD3 MEIS1 F3 GJA1 KIAA1191 TNFRSF19 RGL1 ID2 CAMSAP2 PKD1 FLRT1 CELSR3 YWHAQ NEGR1 RELN SEMA5A SYNJ1 DNAJA4 SOX4 DAZAP2 NDUFA5 SKIL PPIH AK5 ATP5MC3 SORBS3 IDI1 SEMA3E PCNA ID1 PRDX2 PIM2 FBXO41 CPLX3 TSPAN2 CNTNAP2 SSR3 PTPN5 TMA16 KEAP1 DPYSL3 CNR1 GABBR1 NDUFB4 LCP1 PLXNA1 SEZ6L2 C1QB TAGAP VAT1 DGKK VAV2 PCSK1 B3GAT1 NHLH2 SNRPD3 JARID2 GRIP1 ING4 TACC3 SLC29A4 SOX5 NMNAT3 GLRX PRDM16 DHRS3 BOC ABCB4 ZEB2 VBP1 PTN MIEN1 LHFPL7 WBP2 HELLS LRRN3 COL4A1 SFPQ BDNF EFNB2 EBI3 TMEM59 BLOC1S3 RAB3D TRIM9 ARHGAP40 MKX PRKAR1B TNR FERMT2 CTSC LAMP2 ARF5 PLA2G15 RAC2 EIF5A2 NTNG1 INTS12 GTPBP4 C1QA MAP1B PSAP FOXO1 RANBP1 MAP2 ANKRD11 DKC1 MAN1C1 PFDN6 PHF24 SLCO3A1 CDK1 BCL2L14 SERINC1 PCDH7 DLG3 PLP2 CASC3 METAP2 SMC4 LAMTOR4 LMX1B EPB41L1 EYA2 CCT8 GRK3 FAH FOS NDUFA10 NXN MRC1 CLDN5 PRKCD RGMB ID3 BRINP2 ADAM8 NPL TPM4 SNCA COX6B1 SLC1A5 METRNL PODXL2 NFKBIA NOS1 ZBTB18 MAPK8IP2 EGFL7 BCL6B HS3ST1 EVA1B SPOCK3 TK1 CTNNB1 HEPACAM CENPE TUBB TENM2 PXDC1 RASGRF1 CBX4 AMER2 LYVE1 CROT SBK1 DENND3 CDC42SE1 MIA KDM6B DUT BTF3 EHD2 SNRPC MN1 BSG LIG1 PTP4A1 ATP1B1 SRSF4 TBC1D4 LRIG1 CLU SCN3B AAK1 QKI GABRB2 TUB GAS1 KRTCAP2 FOSL1 SFRP5 PNRC2 SLITRK1 HDGF RRAD CCT4 HES6 INSM1 PCLAF UGT8 SERP2 SLC13A4 MEF2C EEIG2 CHGB SEMA3B MBNL2 SLC10A1 DNASE2 ARPC1B JDP2 TIFA ATP2B3 S100A14 SPARC ENPP6 NID1 FAT4 RALB SNX9 PFN1 SLC38A2 ASCL1 LAMC1 TMEM18 BAG2 STX1A UQCRB EIF4A1 ANGPTL4 NPAS3 POLD4 PALM2AKAP2 FLT1 DSP MYCBP2 SPOCK2 APC2 PKIG PNISR MLLT11 ANGPTL3 HES1 KCNAB1 CKS2 PSMB7 DMRTA2 PDCD6IP TMEM258 RAB32 NAV3 ZNF462 ZFAND5 BRSK1 BGN PEA15 IL1RAPL1 LBR LAPTM4B ABCC2 CFP MRPS28 ACKR5 NR2E1 MINK1 TAB1 COL4A2 PDGFRB SRGAP3 MAPK3 FIS1 CA14 GFAP FGFR2 B3GALT2 CPNE4 ARL6IP1 SLC4A2 POMP SOX10 SNCB PPFIA2 TMEM47 SEC62 OLIG2 NR2F2 SLA2 CPE SYT4 STAB1 UBE2T DLG1 DAPL1 GGT7 ZFP36L1 HSPB1 DAPP1 CNTN3 LMNB1 HDAC9 CAMK2N2 JUND CA12 CLSTN3 SLC29A1 LGMN CENPM SNRPD2 FYB1 HUNK EIF3I AGTR1 PRRT1 CSNK2A1 DUSP4 MPRIP LEF1 HES4 SIX3 SMC2 UPF3A CSRP1 SEMA6A MGLL HCLS1 EFNB3 IGFBP4 EPAS1 ATP6V0D1 SFTPB GSE1 CDC20 BDH2 ASTN1 PRMT1 TALDO1 MAP1A EIF3E CIRBP SLC3A2 PRELID3B LAMA4 CHAC1 ZNF385A SESN1 KLF6 AJAP1 CYRIA VWA1 APOA2 APRT HNRNPA0 CCT6A METTL24 MYO16 TMEM204 RASD1 EIF3L TSC22D3 TGOLN2 LSM8 STXBP6 PLIN4 NDUFA9 NID2 FOXG1 ATP6V1H FAM171A1 AHNAK GLA NRSN1 CD248 MXD1 XRCC2 CPNE8 TMEM50A CAP1 NDUFS4 ELAVL3 FAM20A ATP2B2 ARRDC3 CDCA8 RACK1 ENTPD1 CDK5R1 EML1 NCCRP1 PEBP4 GABRD REPS2 SPC24 COL18A1 ANP32A DCN HNRNPR RRH YJEFN3 RASAL1 BUB1 PSMA6 GJD2 SHISA7 GNG5 CELF2 SYN3 VAMP8 BHMT TP53INP1 HIP1 TPPP SLC7A5 GPR84 PKP4 CDH22 TAGLN BMP4 GAREM2 PDGFRA DNMT1 CD63 S1PR2 PRICKLE1 DLK1 APBB1 SPCS3 SCG5 CD74 FAM120C RAB2A FAM163B FNDC5 MLANA TPD52L1 CPLX2 PSMG4 PRELP OLFM1 TWIST1 MCM9 ACTG1 ATP5MK TMSB4X CRTC1 TLN1 EDF1 RASIP1 CRHR1 CACNA1A ELAVL2 PSMB5 PIK3IP1 WRAP53 ZIC1 TSPAN33 NEO1 KNSTRN ALAS1 NPDC1 FARP1 RNF24 KLF2 KIF11 CEBPD EGR3 RAB3C ZIC5 TSKU NAA20 COMTD1 SOX2 PERP KDM1A SQSTM1 GOT2 NDUFB5 CLIC2 GAR1 HNRNPK NCOA4 RTN1 HSPA5 CCNI GCSH CTSD ESD PGBD5 SHROOM4 COX6A1 RGS4 PLK2 MCM5 CACNA1C COL11A1 GABRQ SMARCC2 WASF3 DPYSL4 OSR2 WFIKKN2 ADGRL4 ATP1B4 GRM7 PMP22 RAC3 TRABD2A DLGAP5 KIF19 CKB SPCS1 PIM1 NDRG4 MIDN EIF2S3 RAD21 STMN4 NRARP TIMP4 SUV39H1 SYT1 EMC4 SOX3 NRXN1 INCENP PLD1 DUSP14 CNOT1 RABGAP1L NSA2 EGR1 SGK1 RIN1 SOD1 RORA TTYH1 SYP CDCA3 ITSN2 LYZ CD81 CTCF LYPLA2 FURIN PPM1E PLEK LAPTM4A ENTPD3 DMXL2 TTF2 GDF11 C1QTNF4 NUPR1 UBA1 ZNF804A UAP1L1 NXNL2 DBNDD1 CAPG MRC2 HPSE COX7B2 FAM131A SPC25 CCT7 SLITRK3 NUDT21 NEUROD2 IL10RA ATP6V1D SELENOP EIF4H NSL1 DNER SNX7 ATP5PO MARCKS WFDC1 NDUFB3 HMGN1 SPOCK1 EIF3F SMOC1 SNRPG STAB2 SMARCA4 NDUFB9 SRPX2 ZFP36 NECAB3 OLIG1 GNAZ CFL2 TARDBP CRIP1 AFDN ELMOD1 FXYD6 NAP1L1 SCHIP1 DENND5A KLHL6 RAB3B MYCT1 TAFA5 LHX9 GRAMD1B RBPMS YBX1 SNU13 KCNC1 GPR3 GLDN ATP5F1D SLC6A11 EIF3M FAM181A HSD17B14 LAMTOR3 TBCA MEX3A RFC3 ST8SIA1 TOMM7 CNN2 GAPDHS NPAS4 GSTA5 TENT5C TMOD2 PHLDA2 PACS1 PLA2G1B SH3GL2 HLX ARPP21 KLC4 TTC36 EEF1D HMGA1 YBX3 ABCC9 ATP5PD DOCK8 KCNE4 TGFBI TNIK EBF3 SPA17 PLK1 FUCA2 CADM2 EIF3H MARVELD1 SLC25A33 GAD2 TP53I3 MB OTOS ZFHX4 FTL ATP5IF1 SOX7 RGS8 RBPMS2 CADPS PCYT1B LIX1 SLC52A3 NPC2 GAPVD1 BCAN SLC16A1 KIF1B SDC4 PTGR1 TFG ATP5PB PPFIBP1 NONO PRPS2 TSC22D1 ARHGDIA HEBP1 HDLBP CNTN5 CPN1 PCBP1 CSF3R ADD1 DCK APLP1 TPM1 LDHA SMOX KCNMA1 KIF4A PSD4 DSCAM PPP1R1A PCDH17 SLC13A5 KRT18 ZBTB20 PPP3CA SPHKAP SOX8 SLC44A2 PRKCB SCAMP5 NODAL SINHCAF ARHGAP27 SCAMP4 KIRREL3 MYL9 STING1 NSF SLC31A2 NUP93 TCP1 SNAP23 SLC16A4 EIF4A2 CLSTN1 PSMC1 TOMM5 BCL11B GABRA1
Column: ACEL-23-e14251-s001.xlsx-Suppl_table_2-Unnamed_6

Genes (913): NHP2 ICA1 ZNHIT3 PDE4D PRRT2 MACROH2A1 ATG14 RIMS3 ETV1 NDUFB2 CPE DPYSL3 PCLO ARHGDIG SYT1 NFIB SLC25A6 LAMP5 AAK1 VSTM2L CMC1 TOX2 RGMB DUSP14 PSMA6 ATP2A3 MKNK2 GUCY1A2 SNRPE CADM3 EIF2S2 PRDX2 FABP7 ID4 THSD7B SEMA6A MAZ ATP2B4 KCNJ3 SLK SUPT4H1 GPR139 MGLL RAB6B DTNBP1 AP1G1 SNCB DLX2 PCDH7 CPLX2 NPTXR SPOCK3 PRKX NME5 GLRA2 MRPL27 CLIP3 ZNF521 TENM2 RELN HPCAL1 ARPP21 EIF3G FNDC5 SCRT2 YBX3 NEXMIF SYN3 MEX3D SPHKAP OLFM1 GCSH PCDH9 ACTR6 FGFR1OP2 DPP3 NPY FOSL1 KIAA1143 HCFC1 ATP5PD GAD2 LRRN3 FAR1 PCBP1 CCT3 CHN1 KIAA1191 PLAAT5 GRAP SRSF3 SLC35G2 PPP1R14D FKBP4 CFL1 PKNOX2 UCKL1 STAU1 CADM2 CAPZA2 JUN EFNB3 NUDT21 SP9 GAR1 CLIC4 PSMD8 PSMA3 HS3ST1 PHB1 ADRA1B CDH22 DYNLL1 CGREF1 NRBP1 PLXNA1 APLP1 RHEB RAB3B NDUFAF2 PSMA1 NKX2-1 NACA UBAP2 MAPK8IP3 DENND5A SNU13 SNCA AUH SYT14 CKB UBE2D4 EIF2S3 SMDT1 PLK3 SEMA4C GJD2 WDR13 KRAS RAN RAB32 SCOC MRPL14 DNAJA4 CACNB1 STMN4 ANKRD11 CHAC1 MEF2C LSR EDF1 SH3GL2 PCDH11X NXN SINHCAF NECAB3 ATP6V1D ELOC FOSB SPTBN2 CNP IGSF3 PSMD7 NUP93 BAG3 CLSTN1 NPAS4 NDUFA13 CPNE7 ATP5MG USP10 EEIG2 CEBPZ EIF4A1 PPFIA2 SNAP91 PSMA4 PSMD12 FOXG1 SMARCA4 GTF2F2 PRKCB NCOA2 KLC4 CDK5R1 COMMD3 GABRB1 FAM184A PLXNB2 EPO SOX4 CCT7 ARRDC3 SKP1 TP53I11 LSM8 DIP2A RAB2A NELL2 KCNK2 PGBD5 PPP2R5B MAB21L1 NBR1 XBP1 GNAZ PEBP1 PSMB5 DDX21 ADCK1 BRINP2 IRAG2 MAP1B TMEM258 NONO PPP1R1A IGSF9B INA SRGAP2B TALDO1 SGTB RBMX U2AF1 HDAC9 TET3 MRPL57 TCP1 GABRD SRSF7 RC3H2 CYC1 ZIC1 MIEN1 CELF2 NDST3 ZFAND5 CNR1 ATP6V1H DDIT4 PRICKLE1 FGF14 SIX3 PRMT1 CELSR3 DLX1 EMC7 CREBL2 PABPN1 NOVA1 CACNA1C NDUFB3 BASP1 ZNF804A FOXO1 ARF5 EPB41L1 MAPK8IP2 NAV3 PFKFB3 PSMA8 SOX3 SCG5 PTPRK GPR22 RAB27B EPB41L2 PTP4A1 AIMP1 FOSL2 DUSP4 DBN1 MAPK3 PCP4 DGKI ARHGEF10 CBX3 KDM6B UBA52 BRSK1 GAPVD1 SNRPD2 FARSA MGRN1 RNPS1 EIF6 PPP1R12C PPM1E CLU ADD1 TRHDE CSDE1 MRPL13 SOX6 FIBCD1 ARL3 DPYSL4 RORA RAB3D NHLH2 EFHD1 SRSF9 SOX8 FLRT1 FAM43A TIPE3 DGKK PKP4 KDM1A NECTIN2 TOX SLC48A1 CACNA1A STX1B EEF2 FTL TMED7 SLITRK5 AFDN ARHGEF10L PLK2 RASGRP1 BAZ2B APEX1 GABBR2 TRIM9 NDUFAB1 ST8SIA5 PRRT1 ARPC1A PPP1R15B NPDC1 SEC62 CHCHD2 DLK1 ELMOD1 PSMD13 YJEFN3 NAB2 EGR1 TRIB2 EIF3B SIK1 ZFPM2 PFDN2 ATP1B1 GNAI2 TMEM35A CNOT1 NDUFB9 MAGOH MRPL49 PCSK1 RABGGTB CLTA YWHAQ AKAP8L GRIK3 ENTPD3 MAP2 PTPN5 SLC44A2 SLC29A4 ATP6V1F KCNC1 CPNE2 UFC1 RTN1 PNISR MAP1A EGR3 DNER PPP1R14B OGT NRSN1 CCNI CROT CRHR1 RHOB DBNDD1 RIN1 GABRA1 KLF6 SCHIP1 PINX1 SNRPA RXRB ANKRD46 PPP1CB ATP6V1B2 HUNK OPRL1 SLC38A2 HNRNPH3 GABRQ HMGB1 FNDC3A ATP5MC3 COX7B2 H1-0 CALY ALDH7A1 NR2F2 UCHL3 GAS7 ADCYAP1 CFL2 PFDN6 EIF3E SETBP1 ATF7IP SSX2IP HMGA1 SARNP SCN3B SERP2 RALBP1 ZNF831 PPP1R2 EMC4 AMER2 LHX6 CAMSAP2 NDUFA5 INSIG1 NOP56 CHD3 CNTN3 HMGN3 CPNE8 CNTNAP2 NSMF PCDH19 UQCRB CIRBP RAB3C TSPAN7 HADH ARL6IP1 RNF7 HP1BP3 SYP C1QTNF4 DIO3 POLR2G EIPR1 C1QBP ARPC3 NEUROD2 ATP5PF EIF3H CSNK1A1 COX6B1 NKAIN4 SESN1 NHSL2 RASGRF1 TACR2 ADCYAP1R1 ANP32A NEGR1 SCAMP5 SREK1IP1 PPP3CA SUCLG1 CSNK2B NDRG4 PRDX6 SORBS2 MPRIP CDC42SE1 PECR FURIN TSPEAR FGFBP3 ZFHX4 EIF4A2 PSMB4 RAB11A VBP1 ZNRD2 ELOVL6 SKIC8 ST6GALNAC3 ADD2 PSMB7 FKBP2 CRMP1 FRMD7 GSE1 PFDN4 CMC4 SYNJ1 ATP5F1C PAM16 PIN1 PCDH17 PTPRN2 GNG13 CETN2 PPFIA4 RASAL1 ZNF827 KCNA4 EIF3I RALA KIRREL3 CISD1 BDNF COXFA4 GJC1 TRMT9B GNB4 BCAM TMEM65 MEAF6 DGKB ARID1A SSRP1 NTRK2 ID2 MEIS2 LSM7 RGS7 MN1 PEA15 KCTD3 ATP6V1G1 ATP5F1B FOS PSMB1 ARHGAP40 SF3B5 PACS1 MBNL2 ATG3 NCAM2 YIPF4 GUCY1B1 SPRY4 FAM43B PVALB SPRED1 ENTPD7 ARHGDIA ING4 PPIB RBMS3 ELAVL4 NAP1L1 CDKL5 ADH5 GRIA2 TANC2 CHGA MEX3A SEC61B GRK3 SOBP EIF1B MBNL1 KCNB2 SEC61G SUMO4 RCC2 PHOSPHO1 NTRK3 EIF3M SRI AP3D1 MYCN LRFN4 LHFPL7 BTF3L4 PTGR3 ATP2B2 PPARA PCYT1B EBF3 RWDD1 FUNDC1 SMARCD1 MRPL12 TUBB CHGB PCNA NRXN1 ZNF219 EIF3F TCF12 TMSB4X MARCKS KCNAB1 HNRNPR CELF6 MAN1A1 ATRX CADM4 SEPHS2 CCT5 MPPED1 MCTS1 NOS1 CNTN5 DSCAM ROBO1 GRIP1 CCT6A RAB30 MARCKSL1 ATP6V0D1 NXPH1 APBB1 SPOCK2 NSF NEO1 ARL2 DLG1 GADD45B SNRPA1 FAU KCTD17 RAB10 SLA2 BRK1 UCHL1 CALN1 SBK1 GABRB2 YBX1 ELAVL2 SPA17 PSMC1 CNIH2 GRAMD1B TAFA2 POMP LHFPL3 TMEM59 CASC3 PRDX1 TBC1D9 ZNHIT1 NMB ZIC3 CPNE4 STX1A MDK CAMKK1 SMARCC2 PRR18 RNF208 ZBTB18 SLITRK3 FABP3 SNRNP40 RSL24D1 SERINC1 RDH12 LRRTM1 REEP5 GRIN2B RBFOX3 SHISA7 P2RY1 TAFA5 ZC4H2 KLHL5 ZBTB20 PLPPR4 NLGN4X SFPQ RBM43 ANKRD29 WASF1 COX4I1 B3GAT1 GABARAPL2 BTF3 CCT8 NDUFC1 FBXO48 LASP1 PTPRD ADGRB3 BHLHE22 PLCXD3 SLIRP PSMB3 ATP5MF TBR1 WDR1 BLOC1S5 RAMP3 RHOA ZSWIM5 DMTN ZFHX3 MRPL32 VAT1 MRPL52 BOC TNRC6A GGT7 APBB3 TRIB1 SYNPR EFNB2 ENO2 CBX4 JUND TRAPPC3 ELAVL3 BIN3 BUD31 SCG3 SSBP4 IGLON5 EIF3K RASD1 NTNG1 MEIS1 RRAD KCNN3 CUL1 BTG1 ITM2A AK5 PSMC6 AIF1L NEDD8 DYNC1H1 MYCBP2 SMIM18 PRKAR1B TPT1 HNRNPA0 GNG2 CCT4 APLP2 PLD1 MEGF11 TTC9B TMEM158 MPPE1 CASTOR2 DMXL2 ADGRB1 SRSF2 DUSP5 QPCT CSPG5 AK1 GAP43 PURA ANKRD50 ULK1 MEAK7 WBP2 SF3B6 RBM5 APLN RBM8A MIF CTNNB1 TTC9 BCR NAA20 ZSWIM6 YPEL3 KEAP1 AIMP2 SLC17A7 HPCAL4 RTCB TUFM SLC25A3 NECAB2 B3GALT2 MIDN HDAC5 CNKSR2 TUBA1A NSG2 PLXND1 ASTN1 PPM1A SAP18 FAM131A SV2A TUBA1C KIF1B CDH8 MYO16 SPOCK1 JPT1 HSPB1 IGFBP2 ATP6V0B GRM3 TMEM233 SSR3 LDHA PCSK2 MPLKIP CBLN1 RACK1 GAREM2 NRDE2 GPATCH8 STAU2 GPRIN1 GAPDHS KCTD4 PRKCD IL1RAPL1 AJAP1 PSMA5 LHX9 DKC1 HSPD1 SPCS3 BCL11B INF2 DNAJB2 CLSTN3 SEZ6L2 SUMO2 ZEB2 RGS8 PSMD14 PFDN5 MYH14 CPLX3 ZFAND2A NSA2 AMPD2 TOMM7 GNG7 PCNX2 TSC22D1 TMEM9 CAP1 PPARGC1B NELL1 CADPS MRPL42 SCARB2 TARDBP CYRIA MXRA7 HSP90AB1 PSMB2 ATP5PB SPRYD7 PNRC2 ATP1B3 RABIF MINK1 MOB4 SPEN IGF2BP2 AP2B1 HNRNPK ATP5IF1 SEMA3E AMDHD1 TGOLN2 AK2 SOX2 EIF3D EIF3L MBIP TFG EEF1D BATF SKIL ANAPC10 HSPA8 PIK3IP1 TMEM145 BHLHE23 TOB1 PCBP2 SYF2 LRP8 SLC25A53 MXD1 PDCD6IP MDGA2 HSPA5 UBE2QL1 GPR3 SRSF4 LMO1 ISLR2 FAT1 EIF5A2 MAP2K1 HEBP1 FAM107B SNRPC FAM131C MGST3 PTPRG RAPGEF3 CAMK2N2 UPF3A HSPA1A PODXL2 NRN1 ST18 NRBP2 TUB
Column: ACEL-23-e14251-s001.xlsx-Suppl_table_3-Unnamed_6

Genes (785): PSMD2 FKBP4 LPIN1 PSAP PIM1 CRIPT HCFC1 AK2 PUF60 DAPL1 MSH4 MLC1 ATP6V0E1 APEX1 KMT2E SCPEP1 TTF1 TMEM263 FGFR3 AIMP2 GPX2 EIF3K EIF3B EMB TOX GPC1 METAP2 PRELP SERINC1 PHLDA2 DNAJA4 CFD ASPM TRMT2B XRCC2 SNRPD3 RWDD1 ITGB5 PRKAR1A SLC1A5 LRIG1 SRSF2 HNRNPUL1 MRPL51 SLC25A3 FOS RNF7 SUMO4 MOB4 PPP1R2 KAT6B NES PSMB3 TMOD2 RBP4 PPIB SERPINE2 MALSU1 CCDC86 HMGA1 NUDT21 FBL IQGAP3 CAMK2N2 ATP5F1D GCHFR VDAC2 CHCHD1 SIX1 PSMB6 NDUFB5 SOX3 EIF4EBP3 ATF3 INSM1 NME5 ITGB4 REEP5 RBMX MELK USP10 SMIM15 MEAF6 POLR1F TMEM59 SLC1A4 CMBL SARNP GCDH MRPL11 NFIB FARP1 PAICS CKAP2L HNRNPR UFD1 IGFBP2 GLOD5 PAK6 ZIC1 TSEN54 SET PRX FOXD2 UBA1 RDH10 CDCA5 ZEB2 PIR TIMP4 KRTCAP2 CKS1B CCT3 SMOC1 CENPE ADAMTS20 RFX4 PCLAF ARF5 CKB NDUFA12 KLHL5 MYL9 ENAH SRP9 CHST6 NID1 DPY30 SKP1 TPT1 RAB2A BCKDHB GJA1 CCT7 NPNT PIM2 GAL3ST1 RNPS1 CDCA7 ENPP6 NDUFB4 AXIN2 RAN ZFP36 ARL2 CA12 BRK1 ID1 ACADM GAS1 TIFA ATP5MF PLPP3 CIRBP MCM4 SMC4 ATP5IF1 APC2 KLF6 EPDR1 PBK EIF5A2 SLC12A6 MARCKS HEY1 CHAC1 EHD2 NDUFV2 NDUFA13 KIF23 FAU COL18A1 PTN TTF2 HNRNPK GFAP FAT4 DNMT1 NDUFB9 FGFR4 GPC4 NRBP2 ITPR2 TUBA1A CDCA8 GAS6 EIF3F ITGAV DNAJC8 HDLBP ZNHIT3 NSD2 PTTG1 PSMB1 ATP2C1 CDCA3 POU3F2 TK1 APLP2 LAMA5 COL5A1 SPOCK2 NID2 TBL2 TSPAN2 FAXDC2 TMEM86A PERP ADCY9 NIFK SLC25A6 PKD1 ESD SLC12A2 FAM120C SREBF1 SDHAF2 ACTL6A RNASET2 SSR4 GCSH GTF2F2 SNRPA BUB1 WFIKKN2 ETNK1 TSPAN33 EIF3A DLGAP5 ZCCHC24 ZFP36L2 FAH SYNE1 GDI2 NCMAP SLC16A10 AEBP1 PAX6 PRMT1 PRDX3 L2HGDH FAM107B ITPK1 UHRF1 U2SURP SLC7A5 EMX2 KMT2A DEDD2 STEAP4 RTF1 HYPK SULF1 AK4 KIAA1191 GLDN PCNA EPHA3 NR2E1 POLR2G F3 DDIT4 CLIC2 NOP58 TFAP2A NDUFA2 METTL24 ARRDC3 EIF3I UQCRQ KNSTRN TXNDC2 NSA2 NODAL SPC24 ANXA13 CDO1 PBXIP1 SERPINH1 SLC3A2 SOX4 CLNS1A ZNF385A TIMM9 DIDO1 WFDC1 MRC2 ARHGAP11A ZNF219 PURB BHMT MAMDC4 CSDE1 TPX2 SPRED1 PARP1 CCNG1 MYLIP GNG2 UQCRB PCDH17 PLIN4 NDUFB10 APOA2 RLBP1 BSG UBE2S CA2 COX7B2 TNIK EIF4A1 SUV39H1 CENPF SLC13A4 TARDBP BASP1 ZNF865 ITM2A KNG1 HNRNPA0 ZFP36L1 PPM1E DNER EIF4H PEBP1 FAM20A EIF3H GADD45G ATP5PB ST13 LAPTM4A DNAJB2 FIS1 PPIG KHDRBS3 FOSB QKI SLAMF6 PFKFB3 KCNJ13 PRC1 KNL1 ALDH4A1 BAMBI DYNLL1 HEYL STAU2 FYB1 SRSF3 RAD21 RRH PROCA1 FOXL2 COX8A LRP8 PRKD2 DCK SNRPE PMP22 NR2F6 CCN2 SOCS3 PSMA8 IDI1 HES4 HMGN1 NBL1 TGIF1 MCM6 PSMD7 EEF1D SIK1 TMSB4X NOTCH3 NDUFS6 EIF3L MYEF2 TP53I11 SOX8 DYNLRB1 PRSS35 NRP1 HELLS NMNAT3 CDK1 TNIP2 LGMN CCT5 CSNK1E CEBPD PNN NDUFA5 SLC6A2 SEMA5B TMEM106A TSPAN7 ZNF367 EIF2S3 OLFML2B PECR RBM47 CRACR2B BTF3L4 PNRC2 SNRPG HES6 EPHA4 TOB1 UBE2T CFL2 BDH2 HSPA1A AHCY CLIC4 SRSF4 CTCF NDUFS7 BAG3 TACC3 HSPD1 GTPBP4 PDGFRA DDR1 ST3GAL4 SFRP5 LIX1 MPHOSPH8 ZBTB20 SLC6A9 KIF11 AMDHD1 ANP32A NUCLEOLIN POLR1E PPIH COL4A2 SNRPA1 PTPRZ1 HSPA8 KIF1B CSPG5 NUF2 MVP RAC3 ATP5MC3 RNF157 POMP CNP PFDN5 NALCN SLC39A8 SLC20A2 MAD2L1 EEF2 CENPK NCCRP1 FIBIN METRNL HMGB1 EIF4B RTN1 TMED7 CD74 CTSK S1PR1 SAP18 EGR1 LAMTOR4 EYA2 SAT1 ODC1 PEBP4 HGD EIF3M GSTZ1 TUBB DUT IGF1 NDUFS8 LIPG ATP1B4 CCNA2 TUFT1 TMA16 TOP2A HES1 ARRDC2 ACTG1 ID3 ADD3 SLIT2 IGFBP4 ZIC5 TAF15 TSC22D3 TMEM198 AGTR1 NDUFC2 ATRX SINHCAF TPM4 DEK UBE2C VAT1 DIPK1C AUH TTYH2 CCT8 ANKRD11 ITGA7 TWSG1 SGCG SEC62 PSMB7 NDUFA8 TBC1D4 PBLD COX4I1 DDIT3 ATAD2 DDX18 ARPC3 MRPS18B PRPS2 TMEM179B TIMP3 GLDC UBL5 NME3 PSMB2 PPP1R15B CENPM FXYD6 ALDH7A1 RACK1 COL4A1 S100A14 KRT18 TOP1 CCT4 RSL24D1 CD81 FEN1 TOMM5 INCENP ASPA FOSL1 PRDM16 SLC22A5 EIF4EBP2 STARD9 MME SLC38A2 PLK3 KIF4A SMC2 SDC2 WLS NUMA1 COX4I2 NTRK2 TTYH1 TGFBI PPP1R1C SLC16A9 LMX1B LHFPL6 CTH GRM3 CROT CNDP2 PHYH SLIT1 SMARCD1 SDC4 TTC36 RCL1 DOCK8 NMD3 WASF3 LAMA2 EIF3G SURF6 CCNI UBA52 CP MKI67 SNU13 HP1BP3 PTGR1 SNRPD2 ING4 FKBP5 SLC52A3 GSTA5 SLC26A5 DUSP8 DENND3 PHF24 EIF1B CCN1 TMEM233 HSP90AB1 TCP1 MCM2 SNRPB VIM SLC10A1 SMC3 GLRX3 POLR2A TNFRSF19 DCN MCM5 EIF3D CLDN5 NUSAP1 VPS29 CDK6 GDF11 SORBS3 TLN2 HSPA5 NEUROG1 SPARC NCAPH ADGRD2 FAT1 PSMG4 MKNK2 JUN FLNA SSB MRTO4 SLC8A1 PLSCR3 FAM13B LMNB1 FGFR2 MEX3A PDGFRB CDC20 ARL4D SRP19 ALPL CEBPZ HEPACAM CD68 OLFML2A TFAM S100B NRARP RANBP1 SMDT1 FSTL3 SPC25 SFPQ SRSF6 APOA1 AHSG AHNAK PPM1A KDM1A DSP WNT8B GOT2 KRT5 PTPRN2 MRPL27 COMT SLC6A11 CISH ADAM22 NFKBIA SGK1 IGLON5 GRM7 CHD7 LAMP2 PSMA6 CDON DUSP1 DDX21 METRN SLC13A5 APRT ANGPTL7 ADH5 FOXG1 FABP7 GRAMD2A COL6A1 FABP3 CFL1 DACT2 ELOF1 SSRP1 HSPB1 EFHD1 BCAN NDRG4 NMRK2 KLF11 NDFIP2 ASH1L IGF2 MEIS2 COX6A1 LBR RRP1 BAG2 NDC80 CKAP2 PSMA3 CKS2 ZIC2 LAPTM4B YBX1 FAM43A ABCD2 BTF3 GADD45B RNF44 SELENOP KCNN3 ABAT RFC3 TRABD2A DDX5 ANXA1 SMC1A PAIP2B CLCF1 EEF1E1 FAT3 PALD1 FAM181A ID4 MTPN LSM7 DBN1 ARL6IP1 NOP56 CLU ZFAND5 BUB3 ALDOB ATP1B1 BMP4 SRPX2 COL1A2 WRAP53 FGFBP3 SLC4A2 PLP2 UQCRH BGN NAP1L1 ITPR3 CACNA1A PLK1 MDK H1-0 JDP2 NACA ELAVL3 IDH3G PYGL OTOS RIMKLA HMGN3 MGLL CLSTN1 CBX3 SF3B5 VBP1 DOK6 EIF3E COL11A1 BCL2 HDGF CBY1 TNRC6A ZBTB4 DKC1
Column: ACEL-23-e14251-s001.xlsx-Suppl_table_4-Unnamed_6

Paper: PMC11464125 (part 1 of 3)
